Paper: PMC7870822 (part 2 of 12)
Source: Rummagene, which extracts columns of genes from supplementary tables. Genes are given as human symbols even where the study used another organism, and not in the table's order.

Column: 41467_2021_21146_MOESM12_ESM.xlsx-Supplemental_Data_File_10-Unnamed_62
Caption: according to analyses using the hypergeometric test (Supplementary Fig. 4a and Supplementary Data Files 8–**10**)  Supplementary Data 10
Genes (31): ABCA1, AR, BRCA1, C4B, C5, CBL, CCR2, CD28, CYP2D6, CYP4A11, GSTP1, HFE, HLA-B, IDH2, KIR2DL5A, LGI1, MMP3, MSH6, PECAM1, PPARA, PSEN1, PTGS2, RNASE1, RP2, SERPINE1, STAU1, TP53, TP53BP1, TPH2, VWF, ZNF292

Column: 41467_2021_21146_MOESM12_ESM.xlsx-Supplemental_Data_File_10-Unnamed_63
Caption: according to analyses using the hypergeometric test (Supplementary Fig. 4a and Supplementary Data Files 8–**10**)  Supplementary Data 10
Genes (32): ABCC8, AKR1C3, ALDH2, APEX1, ATM, ATXN1, CALU, CCL2, CRHR1, CSF3R, CYP1A1, CYP2C9, EDEM2, F2, F5, FAS, IFIH1, IL12B, IL17F, IL6, ITGA2, JAK3, KIR3DL2, LAMP2, MTRR, NLRP3, PPARG, SERPINA1, SFTPC, SLC19A1, TP53, VEGFA

Column: 41467_2021_21146_MOESM12_ESM.xlsx-Supplemental_Data_File_10-Unnamed_64
Caption: according to analyses using the hypergeometric test (Supplementary Fig. 4a and Supplementary Data Files 8–**10**)  Supplementary Data 10
Genes (31): ABCB1, ADRB2, AGTR1, APOE, BCL2, CAV1, CCL5, CCR2, COMT, CXCR2, CYP3A4, FCER1A, HBS1L, HLA-A, HSPB6, IGF1, IGFBP3, IL13, IL17A, IL1B, KCNH2, KIR2DL2, LZTR1, MTMR12, NAT2, OPTN, PLAU, POLD1, SLC22A5, TYMS, VDR

Column: 41467_2021_21146_MOESM12_ESM.xlsx-Supplemental_Data_File_10-Unnamed_65
Caption: according to analyses using the hypergeometric test (Supplementary Fig. 4a and Supplementary Data Files 8–**10**)  Supplementary Data 10
Genes (33): ABCA1, ADRA1A, ADRB2, CCND1, CD4, CHEK1, CIITA, CPT2, DMPK, EPHX1, EXO1, F7, GSTT1, HLA-DQB1, IL18, IL7R, INS, KIR2DL2, MBD5, MBL2, MICA, MTR, NFKBIL1, NPPA, PHF11, PLK3, PXN, RAD51, REST, RUNX1, SCNN1B, SELP, VDR

Column: 41467_2021_21146_MOESM12_ESM.xlsx-Supplemental_Data_File_10-Unnamed_66
Caption: according to analyses using the hypergeometric test (Supplementary Fig. 4a and Supplementary Data Files 8–**10**)  Supplementary Data 10
Genes (33): ADRB2, ARL6IP5, BDNF, CCR2, CETP, CFHR5, CTLA4, CYP3A5, DNMBP, FABP2, FLT3, GAA, GRIN2B, HTR3A, IL1A, IL2RA, IRX4, JAZF1, KIR2DS1, MIF, MRC1, MSH3, MTRR, NLRP3, NOS3, NOTCH3, NR3C1, PPP3R1, SAA1, SLC22A1, SMAD4, TNFRSF1A, TNNI3K

Column: 41467_2021_21146_MOESM12_ESM.xlsx-Supplemental_Data_File_10-Unnamed_67
Caption: according to analyses using the hypergeometric test (Supplementary Fig. 4a and Supplementary Data Files 8–**10**)  Supplementary Data 10
Genes (33): ABCA1, ACE2, COX8A, CPB2, CRHR1, CRP, CYP11B2, CYP2E1, DEFB1, FAS, FGFR3, FKBPL, FSHB, GABRB1, IL18R1, IL1R1, IL2, MAP1LC3A, MAP2K1, MEN1, MPL, MRC1, MTO1, NOD2, PRKAG2, PROC, PTCH1, RGCC, SERPINE1, STK39, TNF, VEGFC, WRN

Column: 41467_2021_21146_MOESM12_ESM.xlsx-Supplemental_Data_File_10-Unnamed_68
Caption: according to analyses using the hypergeometric test (Supplementary Fig. 4a and Supplementary Data Files 8–**10**)  Supplementary Data 10
Genes (33): ADRA2B, AKT1, ANXA5, ATP2B3, BACE2, BMPR2, CCL11, CDKN2A, CHD2, COMT, CRP, DES, EPHX1, EZH2, GSTP1, HADHA, ICAM1, IFIH1, IL4, ITGB1BP2, KIR3DL1, KIR3DS1, LPL, MIF, MUC1, PDCD1, PMP22, PPARA, RAB33A, RETN, RWDD1, SLC2A1, SLX4

Column: 41467_2021_21146_MOESM12_ESM.xlsx-Supplemental_Data_File_10-Unnamed_69
Caption: according to analyses using the hypergeometric test (Supplementary Fig. 4a and Supplementary Data Files 8–**10**)  Supplementary Data 10
Genes (31): ABCB1, ADAM33, ANO5, ATP1A3, C4A, CDKN2C, CFH, ELOVL4, ERCC1, F5, FASLG, GATA1, HFE, HMOX1, IDE, IL17A, IL2RA, ITGA2B, KCNQ1, KIR3DS1, LDLR, MEF2A, NOD1, NOS2, PDK1, PTPN22, RAD51, SERTAD1, SOD2, SPP1, TXNIP

Column: 41467_2021_21146_MOESM12_ESM.xlsx-Supplemental_Data_File_10-Unnamed_70
Caption: according to analyses using the hypergeometric test (Supplementary Fig. 4a and Supplementary Data Files 8–**10**)  Supplementary Data 10
Genes (33): ABHD5, ADA, AKT1, APOH, ARHGEF5, ATP11A, BIN1, CRP, CX3CR1, CYP1A1, CYP3A4, CYP3A5, FOXG1, GATA2, GCKR, HLA-A, HNF1B, HP, IL4R, IRS1, MMP9, MPO, NKX2-5, NOS3, OGG1, PTPN1, PTPN22, SERPINE1, SMAD3, TCF7L2, TNFRSF1A, TPM3, XRCC1

Column: 41467_2021_21146_MOESM12_ESM.xlsx-Supplemental_Data_File_10-Unnamed_71
Caption: according to analyses using the hypergeometric test (Supplementary Fig. 4a and Supplementary Data Files 8–**10**)  Supplementary Data 10
Genes (32): ABCB1, AGT, APOA1, CALD1, CCL2, CYP2C19, EXO1, F2, F5, FCGR2B, GNAQ, HCN2, HLA-DQA1, HLA-DRB1, HSD3B1, HSPA1A, HTR2A, IL13, IL1R1, NBN, NOS3, NOTCH2, OSMR, PALB2, PTGS1, PTPN22, SERPINA1, SMARCB1, TCF4, TEK, TLR4, TYMS

Column: 41467_2021_21146_MOESM12_ESM.xlsx-Supplemental_Data_File_10-Unnamed_72
Caption: according to analyses using the hypergeometric test (Supplementary Fig. 4a and Supplementary Data Files 8–**10**)  Supplementary Data 10
Genes (33): AHR, AKT1, ALDH2, CCL5, CD40, CYP2C9, FBXW7, GOLGA2, GTF2A1L, HLA-B, HLA-DQB1, IL12B, IL1B, IL1R1, IRS1, KIR2DL3, LTA, MMP1, MMP2, NOVA2, P2RY12, PPARG, PPARGC1A, PTGS1, RAD50, STAR, TAF1, TGFB2, THBS1, TIRAP, TNF, TNFRSF10D, TYMS

Column: 41467_2021_21146_MOESM12_ESM.xlsx-Supplemental_Data_File_10-Unnamed_73
Caption: according to analyses using the hypergeometric test (Supplementary Fig. 4a and Supplementary Data Files 8–**10**)  Supplementary Data 10
Genes (32): ABO, CD14, CDKN1C, CHI3L1, COMT, CPS1, CRYAB, CYP4X1, ERCC8, FCGR3B, HLA-A, HTR2C, IL12A, IL1R1, IL4R, MMP9, MYB, NOD2, NRG1, PAWR, PON1, PXK, RMND1, SEC63, SLC22A12, SLC22A5, SOD2, TGFB1, TIMP2, TLR2, TNFAIP3, TNFRSF1B

Column: 41467_2021_21146_MOESM12_ESM.xlsx-Supplemental_Data_File_10-Unnamed_74
Caption: according to analyses using the hypergeometric test (Supplementary Fig. 4a and Supplementary Data Files 8–**10**)  Supplementary Data 10
Genes (32): AARS2, ABCB1, ACADM, ACTN2, ADIPOQ, BLM, CNR1, COG2, COX8A, CYP19A1, DDB1, ESR1, F5, FAS, FCGR3A, GSTT1, HLA-DQB1, HLA-DRB1, IDH1, IL1B, IL2, ITGAL, KLK3, LRPPRC, NARF, PARK7, PDCD1, PTEN, SERPINC1, TIMP3, TLR7, WNK1

Column: 41467_2021_21146_MOESM12_ESM.xlsx-Supplemental_Data_File_10-Unnamed_75
Caption: according to analyses using the hypergeometric test (Supplementary Fig. 4a and Supplementary Data Files 8–**10**)  Supplementary Data 10
Genes (33): ADIPOQ, AGA, CCL21, CLU, CR1, CTNNB1, CXCL12, EFEMP1, EPHB1, F13B, FCGR3A, GP1BA, HMOX1, HP, IL6R, INSR, ITGAM, ITGAX, KCNE4, LEP, MC1R, OGG1, OXSR1, PDE4D, RAD54L, RPE65, SLC12A3, THADA, TLR6, TNFRSF1A, TNFRSF1B, TSC2, TXN

Column: 41467_2021_21146_MOESM12_ESM.xlsx-Supplemental_Data_File_10-Unnamed_76
Caption: according to analyses using the hypergeometric test (Supplementary Fig. 4a and Supplementary Data Files 8–**10**)  Supplementary Data 10
Genes (33): AIPL1, ARX, COL1A1, CYP1B1, CYP27B1, CYP2E1, CYP4V2, E2F2, ESR1, F2, FGF4, FGFR2, FNDC3B, GSTM1, HBA2, HLA-A, IGF1, IL21, IL4, KIR2DS2, MMP9, NFKBIA, NOS2, PPARA, PPARD, SMAD7, TC2N, TLR4, TTR, TXNRD2, VEGFA, WT1, XRCC3

Column: 41467_2021_21146_MOESM12_ESM.xlsx-Supplemental_Data_File_10-Unnamed_77
Caption: according to analyses using the hypergeometric test (Supplementary Fig. 4a and Supplementary Data Files 8–**10**)  Supplementary Data 10
Genes (31): ABCB1, ADRA2A, AFAP1, APAF1, APOE, CPS1, CYP1A2, DEFB1, DMPK, ESRRB, GSTM1, H2AX, HLA-C, HLA-DQA1, HP, INS, KIR2DS3, LEP, MICA, MPO, MTR, NLRP3, PAX8, PLA2G7, RASA4, SMAD9, SOD2, TAP2, TLR5, TNFRSF11B, UBE2T

Column: 41467_2021_21146_MOESM12_ESM.xlsx-Supplemental_Data_File_10-Unnamed_78
Caption: according to analyses using the hypergeometric test (Supplementary Fig. 4a and Supplementary Data Files 8–**10**)  Supplementary Data 10
Genes (32): ABO, ACADVL, ATP7B, AVP, CCNY, CDKN2A, CHCHD10, COL1A1, CYBA, CYP1B1, CYP3A4, DNAH9, EDNRB, ELP4, ERBB2, ESR2, F7, HLA-DQA1, HLA-DQB1, IFNGR1, IGF1, IL17F, IL1A, KIT, LIN28A, LPL, MAX, PON1, SDHC, STAT3, TNFSF4, VEGFA

Column: 41467_2021_21146_MOESM12_ESM.xlsx-Supplemental_Data_File_10-Unnamed_79
Caption: according to analyses using the hypergeometric test (Supplementary Fig. 4a and Supplementary Data Files 8–**10**)  Supplementary Data 10
Genes (32): ANXA5, APOBEC3B, BRAF, CD226, CEP290, CTRC, CYBA, CYP3A5, DYNC1I2, ERCC2, FKTN, FOXP3, HIF1A, HLA-DRB1, HLA-G, KCNE3, LEPR, MDM2, MPO, MSH3, MSH6, MYCN, NRAS, PTGS2, RPS6KA2, SOD2, TAF1, TF, TNF, TP53, VEGFA, VWF

Column: 41467_2021_21146_MOESM12_ESM.xlsx-Supplemental_Data_File_10-Unnamed_80
Caption: according to analyses using the hypergeometric test (Supplementary Fig. 4a and Supplementary Data Files 8–**10**)  Supplementary Data 10
Genes (32): ALDH2, ANTXR1, BAK1, CCR1, CFTR, DEPDC5, EPHX1, ESR1, ESR2, F9, FLNC, HBA2, HBG2, HLA-DQA1, HMOX1, IL1RN, INS, INSL3, ITPA, KCNJ5, KIR2DS5, KIT, LEP, LTA4H, NAT2, NCOR1, NEIL2, PGF, PRPF6, REV3L, USP14, VDR

Column: 41467_2021_21146_MOESM12_ESM.xlsx-Supplemental_Data_File_10-Unnamed_81
Caption: according to analyses using the hypergeometric test (Supplementary Fig. 4a and Supplementary Data Files 8–**10**)  Supplementary Data 10
Genes (30): ARHGEF11, CRP, CTNNB1, ERCC1, F2, FCGR2A, FGF8, GDF15, HFE, HTRA2, IL1RN, KCNE5, KIR2DL2, LEPR, MGMT, MMP12, MMP7, MX1, NOD2, NR1I2, PDLIM3, PIK3CA, SNAP25, SRD5A1, TCF7L2, THBD, TLR1, TOMM40, TP73, ZNF350

Column: 41467_2021_21146_MOESM12_ESM.xlsx-Supplemental_Data_File_10-Unnamed_82
Caption: according to analyses using the hypergeometric test (Supplementary Fig. 4a and Supplementary Data Files 8–**10**)  Supplementary Data 10
Genes (31): ADAMTS13, AGT, ALOX15, ATXN3, BDNF, BHMT2, CDKN2A, CDKN2B, CIITA, CINP, CYP1A1, DDIT4, EZH2, GALT, GCLM, GSTP1, HTR4, MET, MMP12, MXI1, NAT1, NME2, OLR1, PPARG, RASAL1, RBFOX1, SOD2, TERT, TLR10, UBAC2, VDR

Column: 41467_2021_21146_MOESM12_ESM.xlsx-Supplemental_Data_File_10-Unnamed_83
Caption: according to analyses using the hypergeometric test (Supplementary Fig. 4a and Supplementary Data Files 8–**10**)  Supplementary Data 10
Genes (30): COX8A, CRP, ENG, EPHB2, GP1BA, HIF1A, HNF1A, HNF4A, ITGA2, KIR2DL1, KIR2DS1, LTA, MIF, MPO, MSR1, MSTN, MYH3, NFIB, NTM, PTGS2, RBM20, SELPLG, SIRT1, SLIT2, STAT4, SULT1A1, SYTL2, TLR4, USH2A, VDR

Column: 41467_2021_21146_MOESM12_ESM.xlsx-Supplemental_Data_File_10-Unnamed_84
Caption: according to analyses using the hypergeometric test (Supplementary Fig. 4a and Supplementary Data Files 8–**10**)  Supplementary Data 10
Genes (32): ALDH2, ATXN2, BLK, CCR2, CDC27, CHRNB1, CPPED1, CRYGD, DDR2, FCRL3, HOPX, IL12A, IL17A, IL1B, IL21, ITGAM, KRAS, MC4R, MEF2A, MMP3, MMP9, MUTYH, NOS1, NOS3, NOTCH2, PNPLA3, SOD2, SUMO4, TYMS, VDR, VEGFA, VEGFB

Column: 41467_2021_21146_MOESM12_ESM.xlsx-Supplemental_Data_File_10-Unnamed_85
Caption: according to analyses using the hypergeometric test (Supplementary Fig. 4a and Supplementary Data Files 8–**10**)  Supplementary Data 10
Genes (32): ABCC1, ACVRL1, AGTR1, ALDH2, ATIC, CBL, CGA, CLEC4M, COX8A, CSF2, DBP, ERAP1, ERCC2, FGFBP1, GRN, HYI, ITGB3, LPL, MAP2K7, MAPK3, MTHFR, MTRR, MYB, PDGFD, POLR2A, SOD2, SPP1, TERT, TF, TNNT3, TWSG1, XRCC1

Column: 41467_2021_21146_MOESM12_ESM.xlsx-Supplemental_Data_File_10-Unnamed_86
Caption: according to analyses using the hypergeometric test (Supplementary Fig. 4a and Supplementary Data Files 8–**10**)  Supplementary Data 10
Genes (32): ABCB1, AKT1, ALDH18A1, COL1A2, CYP2E1, ENG, FAS, HNF1A, HTR1A, IL10RA, IL4, KIR2DL3, KRAS, LIPG, MMP1, NEDD4L, NPR1, NR3C1, NUDT1, PDE4D, PIK3CA, RHO, SCNN1A, SELENOK, SLC25A19, SLC6A4, SMAD2, STAT3, TLR4, TNFSF4, TRAF6, XRCC3

Column: 41467_2021_21146_MOESM12_ESM.xlsx-Supplemental_Data_File_10-Unnamed_87
Caption: according to analyses using the hypergeometric test (Supplementary Fig. 4a and Supplementary Data Files 8–**10**)  Supplementary Data 10
Genes (31): ABCB1, ADAMTSL3, ADD2, ADIPOQ, ALOX5, ATP1A1, CALM3, CAMKK2, CD36, ESR1, FANCC, GGT1, HLA-G, IL17A, IL17F, IL1A, IL1R1, IL4R, KCNA2, LDLR, MMP3, MPO, NFKBIZ, PNPLA2, PPARGC1B, RAD21, RIPK3, RUNX1, TFR2, TLR2, TLR4

Column: 41467_2021_21146_MOESM12_ESM.xlsx-Supplemental_Data_File_10-Unnamed_88
Caption: according to analyses using the hypergeometric test (Supplementary Fig. 4a and Supplementary Data Files 8–**10**)  Supplementary Data 10
Genes (31): ABCC2, ABO, ACTA1, ADRB1, APC, ATP7A, BRD2, CD14, CEBPA, COX8A, CX3CR1, CYP2C19, DDB2, F2RL1, GABARAP, GSTT1, GUCY1A2, HNMT, ICAM1, IGF2, IL17A, KIR2DS1, MMP1, NRP2, PPARGC1A, PTPN2, SH2D1A, TGFB2, TH, TRAF1, TTR

Column: 41467_2021_21146_MOESM12_ESM.xlsx-Supplemental_Data_File_10-Unnamed_89
Caption: according to analyses using the hypergeometric test (Supplementary Fig. 4a and Supplementary Data Files 8–**10**)  Supplementary Data 10
Genes (30): ADPRS, AGT, AGTR2, ALDH2, APOE, CASP8, CD24, CDC123, CNTNAP2, ERCC3, FAS, GAPDH, HLA-DQB1, HLA-G, HNF1B, IL6, KIR2DL1, LAMP2, OAS1, PYGM, RFX2, RGS2, TIMP1, TNIP1, TP53, TPH1, TSHR, TTR, VHL, XRCC1

Column: 41467_2021_21146_MOESM12_ESM.xlsx-Supplemental_Data_File_10-Unnamed_90
Caption: according to analyses using the hypergeometric test (Supplementary Fig. 4a and Supplementary Data Files 8–**10**)  Supplementary Data 10
Genes (30): AGER, AGTR1, AKT1, APOB, C4A, CACNA2D1, CASP7, COL2A1, COL5A1, COL6A1, HBG2, HLA-B, HLA-DPB1, IL12A, IL18, IL4, MGMT, MTR, NFKB1, NR3C1, PGP, PNPLA3, POLI, RHOB, SERPINE1, TAP2, TIMP2, UST, WNK4, YWHAE

Column: 41467_2021_21146_MOESM12_ESM.xlsx-Supplemental_Data_File_10-Unnamed_91
Caption: according to analyses using the hypergeometric test (Supplementary Fig. 4a and Supplementary Data Files 8–**10**)  Supplementary Data 10
Genes (31): BIRC5, CASP10, CAT, CCN2, CDKN2B, COMT, COX8A, CRP, DNMT3B, ERCC4, ESR1, FAS, FGF11, HLA-E, HSPA1A, IL13RA1, IL4R, KIR2DL5A, MEFV, MMP1, P2RY1, PPP2CB, PTPN5, RAD51C, SERPINE1, SERPING1, SHARPIN, SLC1A2, TGFB3, TLR1, TLR2

Column: 41467_2021_21146_MOESM12_ESM.xlsx-Supplemental_Data_File_10-Unnamed_92
Caption: according to analyses using the hypergeometric test (Supplementary Fig. 4a and Supplementary Data Files 8–**10**)  Supplementary Data 10
Genes (31): ABCB1, ACVRL1, AGTR1, ALOX5, APOA5, CD28, CDKN1A, CTLA4, CTNNB1, EIF6, ELN, F5, FGFR1, FKTN, IL18, IL5RA, IRAK1, ITPA, KIR2DL1, KIR3DL1, MMP1, PDCD1, POLD1, SCNN1G, SLC22A1, SLCO1B1, SOX7, STAT6, TIMM22, TNFSF11, WT1

Column: 41467_2021_21146_MOESM12_ESM.xlsx-Supplemental_Data_File_10-Unnamed_93
Caption: according to analyses using the hypergeometric test (Supplementary Fig. 4a and Supplementary Data Files 8–**10**)  Supplementary Data 10
Genes (30): ABCG2, BTNL2, CBFB, CCR5, CCR6, CDKN1B, EPAS1, FANCD2, FGA, FMR1, HLA-DRB5, IGFBP3, IL18, IL1R1, ITGA10, KCNQ1, KIR2DS4, KISS1R, LIG4, LTA, MFN2, MIF, NUDT1, PTX3, S100A8, SCN2B, SOD2, STAT1, TLR6, TNFRSF13B

Column: 41467_2021_21146_MOESM12_ESM.xlsx-Supplemental_Data_File_10-Unnamed_94
Caption: according to analyses using the hypergeometric test (Supplementary Fig. 4a and Supplementary Data Files 8–**10**)  Supplementary Data 10
Genes (31): ALDH5A1, CCL2, CDKN2D, CISD3, CTLA4, DNMT3A, ELAC2, ETS1, FXR2, HLA-DRA, IGF1, IL13, IL17A, IL1A, IL4, IL4R, LEPR, MAP2K2, MMRN1, MSH5, MTF1, MYLK, NR3C1, PPARA, PSEN1, RIPK1, RTEL1, SLC11A1, TAP1, TERT, TLR1

Column: 41467_2021_21146_MOESM12_ESM.xlsx-Supplemental_Data_File_10-Unnamed_95
Caption: according to analyses using the hypergeometric test (Supplementary Fig. 4a and Supplementary Data Files 8–**10**)  Supplementary Data 10
Genes (30): ABCA4, APOE, BEST1, CCNC, CTLA4, F3, GDF6, GNB3, GSDMA, IDH1, IFIH1, IFNG, KIR2DL3, KIR2DS3, LPL, LTA, MLH3, MMP2, NEIL3, NOS2, POMGNT1, PON1, PXN, RAF1, STATH, STX1A, TGFB1, TLR4, U2AF1, XRCC1

Column: 41467_2021_21146_MOESM12_ESM.xlsx-Supplemental_Data_File_10-Unnamed_96
Caption: according to analyses using the hypergeometric test (Supplementary Fig. 4a and Supplementary Data Files 8–**10**)  Supplementary Data 10
Genes (31): BDNF, CBL, CD14, CHEK1, CYP2C9, EFHC2, FAS, GATA3, HABP2, HRAS, IFNGR1, IL2RA, KLF10, LAMA1, LMNA, LTA, MIF, MMP2, MTTP, MYD88, NQO1, NRAS, PADI4, RGS3, SDC4, SERPINE1, SLC8A1, SOD2, TAP1, TAP2, TNFRSF11B

Column: 41467_2021_21146_MOESM12_ESM.xlsx-Supplemental_Data_File_10-Unnamed_97
Caption: according to analyses using the hypergeometric test (Supplementary Fig. 4a and Supplementary Data Files 8–**10**)  Supplementary Data 10
Genes (30): ARG1, BANK1, CD38, CYP2B6, DLG2, EGF, EGFR, FANCD2, FGFR3, GC, GJB1, GNB3, HFE, JAK2, KIR2DL4, KIR2DS1, KRT8, LCAT, MAGI1, MED13, MFN2, MMP9, NAT1, NFKB1, NPR3, SGCB, SLCO1B1, TNFRSF13C, VEGFA, VRK2

Column: 41467_2021_21146_MOESM12_ESM.xlsx-Supplemental_Data_File_10-Unnamed_98
Caption: according to analyses using the hypergeometric test (Supplementary Fig. 4a and Supplementary Data Files 8–**10**)  Supplementary Data 10
Genes (31): ABL1, APLNR, AURKA, BAG3, BDNF, CDKN1A, DYNC1I2, EPHX1, ESR1, GABRA4, GPD1L, HMOX1, HP, HSD11B2, IFNAR1, IL16, IL18, IL6, MC1R, MEST, MMP2, MS4A2, MTPN, NOD1, PTGS2, PTPN2, SMARCA4, TLR4, TLR7, VEGFA, VLDLR

Column: 41467_2021_21146_MOESM12_ESM.xlsx-Supplemental_Data_File_10-Unnamed_99
Caption: according to analyses using the hypergeometric test (Supplementary Fig. 4a and Supplementary Data Files 8–**10**)  Supplementary Data 10
Genes (31): ALOX5AP, CCR3, CYP11A1, CYP1A2, CYP3A5, DCXR, EGFR, EPHB6, HLA-DRA, IL1R1, IRS2, KCNJ5, KCNJ6, LTA, MEF2C, MLH3, MYC, MYD88, NPY, NQO1, P4HB, PON1, PTK2, SCN9A, STK11, TGFB1, TGFBR2, TLR8, TXNDC5, VCP, VWF

Column: 41467_2021_21146_MOESM12_ESM.xlsx-Supplemental_Data_File_10-Unnamed_100
Caption: according to analyses using the hypergeometric test (Supplementary Fig. 4a and Supplementary Data Files 8–**10**)  Supplementary Data 10
Genes (30): ACAT1, CCL2, CETP, CLEC16A, CYP17A1, CYP2C19, DTNA, EDN2, EGFR, F2, FZD4, GPX1, HLA-A, HLA-G, KCNJ11, KIR2DL2, LRP1, NOS2, NQO1, NRCAM, OCA2, PGR, PTPN22, SERPINB3, SPRY3, TMEM201, TOPBP1, TRAF6, TYK2, WNT2

Column: 41467_2021_21146_MOESM12_ESM.xlsx-Supplemental_Data_File_10-Unnamed_101
Caption: according to analyses using the hypergeometric test (Supplementary Fig. 4a and Supplementary Data Files 8–**10**)  Supplementary Data 10
Genes (29): ABCA1, ABCG1, AGT, ALDH7A1, ALOX12, C4A, CALU, CCL21, CCR2, ERBB3, ESR2, F7, IL12A, INS, ITK, ITPR2, JAK2, NDN, NFKBIL1, NOS2, NR4A3, NRAS, OGG1, PDCD1, PRKCD, RETN, SLC2A9, STAT3, VKORC1

Column: 41467_2021_21146_MOESM12_ESM.xlsx-Supplemental_Data_File_10-Unnamed_102
Caption: according to analyses using the hypergeometric test (Supplementary Fig. 4a and Supplementary Data Files 8–**10**)  Supplementary Data 10
Genes (31): ADIPOQ, ADORA2A, CCL11, CCL2, CD226, COX8A, CXCL12, CYP3A5, DHCR24, FAN1, FKTN, FOXP1, IFNGR1, IL21, INSR, JAK3, KLK1, MPG, MTHFR, NCOA4, NOS3, NRAS, ORM1, PNPO, PTPN11, SLC27A4, SLC40A1, SLCO1B1, TGFBR2, TLR2, TNNI3K

Column: 41467_2021_21146_MOESM12_ESM.xlsx-Supplemental_Data_File_10-Unnamed_103
Caption: according to analyses using the hypergeometric test (Supplementary Fig. 4a and Supplementary Data Files 8–**10**)  Supplementary Data 10
Genes (30): ABCG5, ANK2, ATXN1, BMP7, CCR6, CNN2, CNTN6, CRNKL1, CRP, CYP2J2, EDN1, FGF10, GBA1, GSTA4, IL10RA, IL1R1, ITK, JAK1, KIR2DS2, KIR2DS5, MMP2, NOD2, NTHL1, PAX5, PCNA, PECAM1, PTPRJ, SPP1, THBS1, VCAM1

Column: 41467_2021_21146_MOESM12_ESM.xlsx-Supplemental_Data_File_10-Unnamed_104
Caption: according to analyses using the hypergeometric test (Supplementary Fig. 4a and Supplementary Data Files 8–**10**)  Supplementary Data 10
Genes (30): ABCG8, ACE2, APEX1, BACH1, CTF1, CYBA, CYP2A6, EGF, EGFR, ERCC2, F9, FANCA, FLNC, HAMP, HAVCR2, HLA-C, HMOX1, HTR2A, IL6R, ISL1, MASP2, NOD2, NR3C1, PKD2, PON1, TAFA3, TAP1, THBS4, TLR3, VAT1L

Column: 41467_2021_21146_MOESM12_ESM.xlsx-Supplemental_Data_File_10-Unnamed_105
Caption: according to analyses using the hypergeometric test (Supplementary Fig. 4a and Supplementary Data Files 8–**10**)  Supplementary Data 10
Genes (30): ADIPOQ, AR, BCL2L2, CCL5, CDKN2B, CFH, CYP4V2, DNMT3B, DRD4, EIF1AX, F13A1, FANCM, GCH1, HLA-DPB1, HTR1A, IFNG, IFNGR2, IL23R, IL4, KIR3DL2, LTA4H, NOX4, PMS2, PON1, PPARG, PRKAR1A, SERPINE1, SPP1, TLR3, TNNC1

Column: 41467_2021_21146_MOESM12_ESM.xlsx-Supplemental_Data_File_10-Unnamed_106
Caption: according to analyses using the hypergeometric test (Supplementary Fig. 4a and Supplementary Data Files 8–**10**)  Supplementary Data 10
Genes (30): ALK, APOE, ATN1, BMP1, CDKN1A, CSK, CYSLTR2, DSC2, ESR1, F5, FASLG, FHIT, GC, HFE, IL12A, IL12RB1, LAMP2, LEP, MAP1A, MEFV, MYBPC3, NHLRC1, POMC, PPARD, TLR2, TLR6, TNF, TNFAIP3, TPM1, TYK2

Column: 41467_2021_21146_MOESM12_ESM.xlsx-Supplemental_Data_File_10-Unnamed_107
Caption: according to analyses using the hypergeometric test (Supplementary Fig. 4a and Supplementary Data Files 8–**10**)  Supplementary Data 10
Genes (27): ADIPOR1, ADRA2A, ALK, BMP4, CD36, CFTR, CHRNA7, CX3CR1, EPHA3, EPHX1, EXO1, HLA-DRB3, HP, IKZF1, IL17F, KIR2DS4, MFGE8, MTHFR, NFKB1, NYNRIN, RFC1, SLC22A4, SLC40A1, TCF7L2, TP53BP1, TSHR, VKORC1

Column: 41467_2021_21146_MOESM12_ESM.xlsx-Supplemental_Data_File_10-Unnamed_108
Caption: according to analyses using the hypergeometric test (Supplementary Fig. 4a and Supplementary Data Files 8–**10**)  Supplementary Data 10
Genes (28): APOC1, BLK, CACNA1A, CALCRL, CD28, CFTR, CNTLN, CXCL10, CYP2B6, CYP2C9, ERCC2, FAS, FCER2, FCGR2B, FMR1, GCLM, ICAM1, IL1A, IQSEC2, LEP, MSMB, PCDH17, PER3, SCARA3, SCNN1G, SLC22A1, SLC6A6, WDHD1

Column: 41467_2021_21146_MOESM12_ESM.xlsx-Supplemental_Data_File_10-Unnamed_109
Caption: according to analyses using the hypergeometric test (Supplementary Fig. 4a and Supplementary Data Files 8–**10**)  Supplementary Data 10
Genes (29): ACTC1, CCR5, CDK8, CETP, CHCHD4, CRYGD, F2, GCKR, GCLC, GLCCI1, GSTA1, H3-3A, HLA-DQB1, HSD17B3, ICAM1, IGFBP7, IL1R1, IL5, IL6R, KAT2A, NPHP1, ORMDL3, PON2, PPARG, PTPRC, RAPH1, TLR2, UCP3, XRCC2

Column: 41467_2021_21146_MOESM12_ESM.xlsx-Supplemental_Data_File_10-Unnamed_110
Caption: according to analyses using the hypergeometric test (Supplementary Fig. 4a and Supplementary Data Files 8–**10**)  Supplementary Data 10
Genes (30): ABCB1, ABCG2, ALPK3, APOL1, BUB3, CDKL4, CFH, CYP2C19, CYP3A4, DAB2IP, DUOX2, FASLG, FOS, FXN, GCLC, GREM1, GSTM1, HLA-DRB1, IL2RA, IL3, KCNMB4, KIR2DS2, LEP, LIPC, NFKB1, NOS1AP, PLA2G4A, SOD1, TLR7, UNG

Column: 41467_2021_21146_MOESM12_ESM.xlsx-Supplemental_Data_File_10-Unnamed_111
Caption: according to analyses using the hypergeometric test (Supplementary Fig. 4a and Supplementary Data Files 8–**10**)  Supplementary Data 10
Genes (29): ABO, APOA1, BDNF, CBS, CD2, CYP1B1, EPAS1, EYA1, FADS1, GAS6, GLRB, GSTT1, HIF1AN, HMOX1, IL12A, IL4, IRF1, KIR2DL5A, KIR2DS5, KLF7, MBD4, MMP9, PDGFRA, PMP22, PTPRC, RAD51, STK11, TNFRSF1B, XRCC2

Column: 41467_2021_21146_MOESM12_ESM.xlsx-Supplemental_Data_File_10-Unnamed_112
Caption: according to analyses using the hypergeometric test (Supplementary Fig. 4a and Supplementary Data Files 8–**10**)  Supplementary Data 10
Genes (30): ABCA3, ADRA2A, AGT, AIRE, APOA4, ARG1, BCL2, BTK, CCR3, COL4A2, F13A1, FBLN2, FER, FHOD3, G6PD, GHSR, GRIK2, HIF1A, HMGA1, KIR2DL1, LRP5, MMP1, RPA1, SCNN1A, SCRN1, SLC19A1, STAT3, STAT5B, TH, XRCC4

Column: 41467_2021_21146_MOESM12_ESM.xlsx-Supplemental_Data_File_10-Unnamed_113
Caption: according to analyses using the hypergeometric test (Supplementary Fig. 4a and Supplementary Data Files 8–**10**)  Supplementary Data 10
Genes (30): ADRA1A, AMPD1, ATXN1, BACH1, BRCA2, CCL5, COG2, CYP1A1, ERCC2, FANCG, FCGR2A, HLA-DQA1, HSD3B2, HSPA1B, IL15, KCNAB1, KPNA4, LTC4S, MED24, MYH7, NFKBIA, NR5A1, ODC1, SHOC2, TERT, TNFRSF1A, TNXB, TP53, VASH1, XPA

Column: 41467_2021_21146_MOESM12_ESM.xlsx-Supplemental_Data_File_10-Unnamed_114
Caption: according to analyses using the hypergeometric test (Supplementary Fig. 4a and Supplementary Data Files 8–**10**)  Supplementary Data 10
Genes (29): ADH1B, BIK, BRWD3, CCR5, CD36, DEFB1, DNMT3B, ERCC5, F2, F9, FANCE, GABRB2, GJA5, GNRHR, IFNGR1, IL27, IPCEF1, KCNE3, KIR2DL5A, KIR2DS3, KNG1, MAPT, PRKAR1A, TACC3, THBD, TNFRSF1B, UCP2, ULK3, ZPBP2

Column: 41467_2021_21146_MOESM12_ESM.xlsx-Supplemental_Data_File_10-Unnamed_115
Caption: according to analyses using the hypergeometric test (Supplementary Fig. 4a and Supplementary Data Files 8–**10**)  Supplementary Data 10
Genes (29): ADRA1D, ANKRD11, BRD2, CCL11, COL8A1, COX8A, DCLRE1C, DMD, DRD3, EDN1, FBXW7, FUT2, GNB3, GZMB, HIF1A, IFRD1, KIR2DL2, MICA, MTR, NRAS, PHRF1, RINT1, SH2B3, STEAP1, TET2, TNFAIP3, TRAF5, TSC1, TXN2

Column: 41467_2021_21146_MOESM12_ESM.xlsx-Supplemental_Data_File_10-Unnamed_116
Caption: according to analyses using the hypergeometric test (Supplementary Fig. 4a and Supplementary Data Files 8–**10**)  Supplementary Data 10
Genes (30): ADRA1B, BRAF, C5, CCL19, CCR3, CDKN2B, CEBPA, COMT, CSF1, ENG, EP300, FGF3, GALNT11, GALNT12, GCLC, IL17A, KIR2DS5, MMP12, MYLK, NFKB1, PBRM1, PNO1, PPARA, REL, RPS9, STAT3, SUMO4, SYNGAP1, TF, TGFB1

Column: 41467_2021_21146_MOESM12_ESM.xlsx-Supplemental_Data_File_10-Unnamed_117
Caption: according to analyses using the hypergeometric test (Supplementary Fig. 4a and Supplementary Data Files 8–**10**)  Supplementary Data 10
Genes (29): BRIP1, CD14, CD4, CPE, CST3, CTNNB1, CYP1A2, CYP3A5, ERCC2, F13A1, HTR1A, ICAM1, IL6R, ITGA6, KIR3DS1, MMP1, MMP9, MT-CYB, MTR, PMEPA1, PNPLA3, PTK2, SIGMAR1, STAT4, TACR1, TAP1, TNN, VAMP2, WT1

Column: 41467_2021_21146_MOESM12_ESM.xlsx-Supplemental_Data_File_10-Unnamed_118
Caption: according to analyses using the hypergeometric test (Supplementary Fig. 4a and Supplementary Data Files 8–**10**)  Supplementary Data 10
Genes (30): ABCC1, ADIPOR2, AKT1, C5, CCL24, CX3CR1, CYP3A4, DNMT3B, EMD, FASLG, HLA-C, HMCN1, IL17F, IL1B, KL, MPZ, MTHFR, NF2, NOD1, PDE4D, RGS2, RHPN2, SCGB1A1, SLC10A2, SLC11A1, SLC9A6, TET2, TGFBR2, THEM4, TLR1

Column: 41467_2021_21146_MOESM12_ESM.xlsx-Supplemental_Data_File_10-Unnamed_119
Caption: according to analyses using the hypergeometric test (Supplementary Fig. 4a and Supplementary Data Files 8–**10**)  Supplementary Data 10
Genes (30): ABCG1, AGTR2, APOA4, CASP8, CAT, COX8A, CYP1A1, CYP2C19, DDIT4, DHCR7, GPX1, HP, ICAM1, IL13, KRT10, LDB3, MECP2, MUC5AC, OPRM1, PARP1, POLR1G, PPARGC1B, PRDM16, PRKCQ, RAPGEF5, SCGB1A1, SLC19A1, SOD2, SPRY1, TSC2

Column: 41467_2021_21146_MOESM12_ESM.xlsx-Supplemental_Data_File_10-Unnamed_120
Caption: according to analyses using the hypergeometric test (Supplementary Fig. 4a and Supplementary Data Files 8–**10**)  Supplementary Data 10
Genes (30): AKT1, C3, CASP9, CCR2, CD40LG, CD55, ERAP1, F13B, FCGR3B, GABRA5, GSTP1, HIF1A, HLA-DRB5, IFNA1, IFNG, IL1RN, JAK2, LSP1, MTRR, MUS81, NLRP3, NOS2, PALB2, PPARGC1A, PTPRK, SEC24A, SGCA, STAT1, TRIM54, VEGFA

Column: 41467_2021_21146_MOESM12_ESM.xlsx-Supplemental_Data_File_10-Unnamed_121
Caption: according to analyses using the hypergeometric test (Supplementary Fig. 4a and Supplementary Data Files 8–**10**)  Supplementary Data 10
Genes (30): C3, CCL21, CD14, CHI3L1, CKM, DIRAS3, ESR1, F12, F2R, FASLG, GPX8, GRK4, HLA-DPA1, IFIH1, IL1RN, IL4, IRF1, KDM6A, LILRB3, LRRK2, NOS2, NRAS, OGG1, PAFAH1B1, PROCR, PTPRB, SLC3A1, SMAD4, STAT6, TNFRSF11B

Column: 41467_2021_21146_MOESM12_ESM.xlsx-Supplemental_Data_File_10-Unnamed_122
Caption: according to analyses using the hypergeometric test (Supplementary Fig. 4a and Supplementary Data Files 8–**10**)  Supplementary Data 10
Genes (29): ABCB1, ADRB2, BAX, CCR5, CD4, CLEC16A, HRH2, HTR2A, ICAM1, IL1A, IL1RN, IL4, KLK3, MPO, MTTP, NONO, OPRM1, POLE, PTPRB, RAD23A, RAI1, RETN, SLC26A9, SLC27A6, SOS1, STEAP2, TAP1, THBS2, WT1
